Gene lists read by software from the paper's tables and supplementary files (Rummagene). Names were converted to human gene symbols, whatever the organism studied; row order is not kept.

Genes (13): KDM1A, KDM2A, KDM2B, KDM4A, KDM4B, KDM4C, KDM5A, KDM5B, KDM5C, KDM6A, KDM6B, KDM7A, PHF8
Column: 12943_2025_Article_2512.nxml-Table_1-KDM_proteins

Paper: PMC12882162
